Gene lists read by software from the paper's tables and supplementary files (Rummagene). Names were converted to human gene symbols, whatever the organism studied; row order is not kept.

Genes (103): AIFM1, AKAP8, AKAP8L, ARFGEF2, ATAD3A, BAG2, BAG6, CAD, CALU, CAPRIN1, CCT2, CCT3, CCT4, CCT5, CCT6A, CCT7, CCT8, CDIPT, CSE1L, DCD, DDX17, DDX21, EEF1A1, EEF2, EMD, FANCD2, FANCI, G3BP1, GCN1, GET4, HAX1, HK1, HNRNPH1, HNRNPM, HSP90AA1, HSP90AB1, HSPA1A, HSPA5, HSPA8, HSPA9, HSPD1, HUWE1, IPO13, JRK, KLHL7, KNL1, KPNA5, KPNA6, KPNB1, LDHB, LTN1, MAP1B, NOP56, NUP153, NUP214, NUP50, PHGDH, PIK3R1, PRKDC, PRPF19, PSMC5, PSMD1, PSMD3, RACK1, RBFOX2, RPL12, RPL22, RPL27, RPL4, RPL7, RPL7A, RPLP0, RPS3, RUVBL1, RUVBL2, SEC16A, SEC61A1, SLC25A11, SLC25A3, SLC25A5, SMC1A, SMC3, SON, SPOP, SUGT1, TCERG1, TCP1, TIMM50, TP73, TRIM28, TUBA1B, TUBB, TUBB3, TUBB4B, UBAP2L, UBB, UBL4A, UBR5, VIM, WDR6, XPOT, YTHDF2, ZNF507
Column: media-3.xlsx-HumanNoKeratin-Description

Paper: PMC10245568
